Paper: PMC13742962
Source: Rummagene, which extracts columns of genes from supplementary tables. Genes are given as human symbols even where the study used another organism, and not in the table's order.

Column: pone.0349647.s005.xlsx-HCV-Up
Genes (110): ACTN4, PFKFB3, VPS28, DNPH1, TUBGCP2, ALDOC, COL15A1, GPC3, POLD2, OSR2, TUBA1A, CCNY, COPS6, STMN1, PPP1R11, CCN2, H2AZ1, TMBIM1, SHC1, RAB5A, CDH20, MCM3, ATP6AP1, SPARCL1, ACTN2, DCPS, ACTA2, SPARC, SFN, NME2, SGTB, CTSA, SIPA1, HJV, GOLGA5, ARPC5, TRPC3, RPL8, ACLY, CCT3, PUF60, MALSU1, PKM, SCAMP3, MRPS21, TXNRD1, LILRB1, CUX1, PRPF19, AEBP1, FKBP1A, PLOD3, VWF, TPD52, PLP2, PRICKLE4, ACOT2, TIMP3, EPHX1, DYNC1H1, ELOC, SRXN1, THBS4, SCNM1, ITIH3, NECTIN2, PDZK1, NELFE, AKR1C3, DDX25, S100A10, PSMB4, ANXA2, ZIC1, CSTA, FLOT1, SSR2, CASC3, ATP6V1E1, TOMM20, NQO1, RPL28, RPS27, HYPK, CHRDL1, NDUFA1, GRN, GLUL, CCNB1, COL4A2, UBA52, TPP1, RTCB, PSMC3, PAGE1, VWA1, RPL32, PER2, FST, PPME1, RNASE6, KRTCAP2, DPAGT1, KPNA2, GBP2, LMNA, SPINK1, FDPS, CSRP2, EIF3G

Column: pone.0349647.s005.xlsx-HCV-Down
Genes (191): CLTRN, MT1G, ACAA2, ANGPTL3, PLG, KCNJ10, ZGPAT, ASGR2, BHMT, CHST4, ADH4, IQGAP1, RBMS3, ECM1, HPX, SDS, SLCO1B3, SLC39A14, TF, CYP2C8, CYP2J2, FAH, GSTA3, PBLD, SRD5A2, SC5D, HPN, TRIM15, SFXN1, HGFAC, FETUB, ACAT1, TSPYL5, LUM, SLC22A1, IRF9, OGDHL, GLUD1, ANXA3, FBP1, SLC7A2, MT1B, DIABLO, PAH, SH3YL1, APOF, AMBP, HAAO, GPT, ANK3, JMJD1C, GNG10, CA2, ASS1, ME2, RGN, GCDH, GNAZ, ACSL1, CCRL2, NGFR, KRT7, RBP4, GLYAT, CYP26A1, CFP, ALDH6A1, MT1E, CCBE1, ADAMTS13, FAM110C, ADH1B, JAK1, SLC25A47, C6, UNC93A, MGST1, CYP2B6, ALB, RSRP1, EPCAM, MFAP4, FXYD2, AZGP1, KBTBD11, MYOM2, CDH1, AFM, MT1H, SERPINF2, SPON1, DCN, TMEM125, SMIM24, MT1F, GBA3, MT2A, KCNS3, ALDH9A1, SRSF5, ACOT12, PLXNB2, HMGCS2, NSFL1C, HSD17B7, CLEC1B, BDH2, CYP2C9, DPT, BDH1, MT1A, VIPR1, KLKB1, BCHE, PDGFRA, FGFR2, ETNPPL, UGT2B7, FCN3, PTGDS, ECHS1, B3GAT1, HAO2, PRSS8, EPB41L4B, PLIN1, KRTCAP3, CLIC6, SERPINA4, HHIP, CLEC4G, AANAT, ADH1C, CXCL12, ERLIN1, GREM2, MT1M, GDA, CLDN10, C8B, MT1X, PLAC8, NPY1R, GCKR, IGFBP3, ALDH8A1, LPA, TM9SF3, IGFALS, SYK, LRAT, SCP2, SPP2, PCK1, CYP2E1, THBD, PFDN5, ACADVL, RIDA, SAT1, SDC3, PLEKHF1, EGR1, HAMP, FMOD, HGF, NAT2, CETP, C11orf96, TFAP2C, CXCL14, C1R, SMPD3, SRPX, PCK2, TACSTD2, C8A, GADD45A, RDH5, FCN2, CYP1A2, KRT23, ITIH5, ARMCX3, CYP2A7, SLC38A4, CLEC4M, SULT1A1, MARCO, RETREG1, LIFR

Column: pone.0349647.s005.xlsx-HCC-Down
Genes (1373): THRSP, CUL5, FAAH, ADGRG6, ADD2, ETFBKMT, SLC9A7, PRG2, AHNAK, CCDC71L, MIB2, PVALB, PPP4R3B, GATD3, TIAM1, ANO1, DCN, CIBAR1, AR, ACACB, MAPRE2, BACE1, UBE2L6, ATP5PB, DYNLL2, ABHD1, STARD10, MAST4, CNTN3, SYCE1L, EPOP, AADAT, KANK4, AIG1, PDLIM5, CHST4, ZG16, LIPC, ACOX3, RMND5A, AMFR, ENKD1, SPATA6L, FAM162A, SLC16A2, CFD, CES4A, APOA5, AHR, PBLD, KLKB1, FOXP2, MASP1, SELL, TDO2, KLHL2, AASS, C8A, RDH16, F8, ANO3, FOXRED1, F11, ATP11C, ZBTB20, FOLH1, DYNLT5, GCGR, PLSCR4, TMEM47, PLAC8, MAD1L1, BDH2, MARCO, SLC16A1, ZNF662, GDF2, GSDMB, PHGDH, HABP2, TM6SF2, MEFV, PDE11A, IFNAR1, HGF, NCKAP5, ANKS4B, PXMP2, RAB20, CBFA2T3, DNAH6, MROH2A, CSAD, RGN, RAB30, ACSL6, LYVE1, CPEB3, CMYA5, ZNF385B, AKAP12, SORL1, PDE2A, PXDC1, SRD5A2, EDNRB, CXCL2, TPD52L1, IGFALS, HOGA1, GCFC2, FGD4, DACH1, SLC27A5, S100A12, KLHL15, CITED2, SESN3, DCAF11, APBA1, MROH2B, MT1F, OAT, EPSTI1, NOSTRIN, ACSL1, IDNK, TMEM242, ITFG1, ETNPPL, SRGN, SMAD9, SULT1E1, FHL1, PLBD1, TSLP, ALAS1, FOSB, CA14, LRRN3, TMOD1, LHX2, NTF3, ACO1, PLA2G12A, TMEM45A, MCEE, HSD11B1, SRSF8, CP, CYP2C8, MT1H, BTBD19, CFAP263, GLRX, MTMR9, SLC1A2, P2RY13, PKP2, MICU1, ARSL, SPATA18, HSDL2, ABHD2, USP53, FCN3, EDN1, DESI1, SATB1, GCDH, GLDC, AVPR1A, FAM151A, FBXO15, TJP2, MYL5, ERBB2, MTARC2, FBP1, CEP43, INSIG2, CYP2A6, WBP1L, STEAP4, GABARAPL1, SLC38A2, CSRNP1, MT1G, TTC39B, HIBADH, SHBG, ENDOG, DIXDC1, MTUS1, MT1X, SLC10A1, HAO2, TFF2, SHFL, USP2, ADRA1A, ALAD, CAPN3, PLIN2, ALLC, ADGRV1, STEAP3, USP48, HPN, ARMC6, GCAT, BCKDK, ST3GAL6, CPT1A, RBP5, QKI, ASPH, CCT6B, PRRG4, EFHD1, TMTC1, SMIM24, SCNN1A, P3H2, NUDT6, PHAF1, MYO10, NOAZFP, N4BP2L1, ZBTB21, RXRA, ATF7IP2, TBXA2R, PDE8B, ACSM5, COQ9, SAMD5, RMDN2, PLA1A, SH3GL3, CD5L, HBD, TMEM256, HERPUD1, SCN9A, NNMT, MRPS31, ACSM3, DHFR2, NEBL, GLS2, GRIA3, MRC1, PHYHD1, CD274, SPRYD4, EXPH5, CRYL1, LCAT, RAB33B, VAT1L, KRTCAP3, NRP2, FAM180A, NECAB2, RBM7, TMEM131L, GPD1, ZNF141, SAMD8, ARHGAP29, LIMCH1, F9, CDNF, ECM2, ENO3, LIME1, N4BP2, ZNF747, SORD, PDSS2, SLC25A38, DIRAS3, RBKS, PEX13, PDE4B, CD81, LRATD1, ITPKB, OLFML3, C1orf21, WNT11, SIGLEC1, SMIM1, DCHS1, SMAD6, SNED1, C11orf71, ZMYND12, CCDC148, TP53I11, HIBCH, MMAB, NDUFS1, CSRP1, DHODH, ACOT12, VPS13A, ERLIN1, PGM1, ARAP2, EIF4E3, ID1, NTN4, HSD17B13, CES5A, SLC22A25, ATOH8, MGMT, AQP3, SMIM14, PALM3, RND2, HGD, UBXN10, FITM1, SAT1, FCGR3B, GFRA1, OIT3, ZZEF1, AGPAT2, SEC14L1, CNKSR3, SEC62, KALRN, PON3, SHB, MAT1A, KBTBD11, LYNX1, POLR2C, AKR7A3, GNE, GSTA3, SLC35A3, PCDH9, UBL3, PEBP1, RAB4B, RAD23B, DDX19B, FXN, KDM4C, PROS1, AOX1, TNFRSF1A, HAMP, RASSF5, ACBD4, AGL, CRHBP, ARHGEF26, FAM149A, CYP4F12, F2, HIGD1A, CSF3R, CCDC25, UGT2B28, RBP1, COLEC10, HMGCL, PDK4, SLC16A4, SERPINA10, RASGRP2, EPM2A, ZYG11A, SERPINA4, ITPRID2, PLAUR, LGSN, MMAA, PFN2, PEMT, NCOR1, STS, TPMT, PCOLCE2, AK3, PDGFC, CFL2, AGXT, PPP1R3C, ACADM, FAM13A, PPIL4, HS3ST3B1, CYP26A1, TGDS, TSPAN6, CAT, ENTPD5, EOMES, LARP1B, ID2, ASPA, CALHM6, EPB41L5, SYNPO2, UQCR10, XDH, MAP3K12, HPD, DPT, ST3GAL5, TREH, CETP, FAM174B, DPYD, ATMIN, SCAF11, SLITRK6, SLC46A3, SLC31A1, ALDH1B1, ARMCX3, EHD3, SIGLEC7, SPP2, HERC5, ACADS, GAMT, ANGPTL1, TIMD4, ZYG11B, KLF9, COBLL1, ATPAF1, BMP2K, SGCB, PRG4, GGACT, ABHD18, HMGN5, CTNNA3, APOL1, FGA, CCR1, SIRT5, CYP2B6, MXI1, ITIH1, CDO1, SPRY2, CASP4, MSMO1, DSE, LILRB5, CLDN10, HDAC9, PPP4R4, PKHD1, RSPO3, ZC3H12C, MOGAT1, KRAS, JAKMIP2, SOX7, CPT2, IGFBP1, SOCS3, IGFBP4, ZC2HC1C, CNDP2, ABCB4, EVA1A, LRAT, DUSP5, SMIM19, HBB, SLC66A2, IDO2, PTGR3, GDPD4, KMT5B, SLC13A3, C11orf96, MICU3, A1BG, PCGF5, STAB1, BMP6, NEK6, CYP4V2, HYCC2, SLC5A1, PC, PPP2R5C, ZMAT1, CLRN3, ACOX1, IL18R1, EGFLAM, ANAPC16, CRAT, BHMT, SGMS2, RHEB, RELN, DMGDH, CHI3L2, ERLIN2, ANXA10, KLRF1, HYAL1, CAVIN2, DEPDC7, DAAM2, GPR180, RECK, ABHD6, AKR1D1, TXN2, TSPAN12, GPT2, ANGPTL3, LRP2BP, CUX2, RCAN1, CCS, GSTZ1, SIAE, PCK2, ACVR1C, FBXO25, C6, HLF, VSIG4, COQ4, TMEM254, ETFDH, TUT7, NKIRAS1, TNIK, MYO1B, KDSR, FAM117A, LNP1, SULT1B1, VKORC1, CHCHD7, PTGER2, PFKFB1, ITPRIP, C8B, FILIP1L, TMCC1, ADRB2, SMARCA2, CD82, IGSF9, HSD17B10, MYD88, BMPR1B, AZGP1, BDH1, KLHDC1, PITPNM3, SERP1, CLEC4G, KMO, HEY2, ASPG, SEC14L2, CARMIL3, ARHGAP35, GRHPR, CXCL14, ADAMTS1, ABHD14B, TCP10L, CXCR2, SLITRK3, ZNF574, CXCL12, PAOX, PROZ, DTX4, INTS10, PRAM1, PYROXD2, MSRA, LYRM1, VMO1, SLC27A2, ABHD10, SOWAHC, PEX11G, CSTF3, ARSD, EPHB1, CPM, IGFBP3, CLEC4M, NR2F1, EGFR, RILPL2, GADD45B, ABLIM3, ADH4, SLC28A1, RTL5, SELE, RRN3, HAPLN4, FEZ1, CYP1A2, UGT2B15, KICS2, AOC3, ARRB1, TMEM53, AGMAT, LGI1, AGXT2, FABP1, IL13RA2, KLHL3, B4GALT1, CD244, RSPRY1, FOSL1, ACAT1, BCHE, SLC19A3, NR1I2, LZTFL1, USP43, EPB41L4A, RNF152, PRSS8, SLAIN1, NAAA, PNP, SLC17A2, SERPINB9, PPP1R3B, RGS3, PPID, ATP5IF1, TFPI2, PPM1K, PRR5, ARHGAP20, MLYCD, C21orf91, ANGPTL6, SLC8A1, NMRK1, TPPP2, CA5A, MT2A, MT1HL1, ABHD15, LPA, ETFRF1, MS4A6A, MAN1C1, PROM1, LECT2, SARAF, NPR3, CFB, LAMTOR3, SLC2A3, ASB4, GPRC5C, ACAA1, SH3BGR, NRBF2, OSBPL6, ECHS1, ARIH2, ALKAL2, BMERB1, SDHD, FAH, ENPEP, EIF4EBP2, GABRP, NDEL1, GIPC2, NADK2, TACSTD2, NAF1, ALDH7A1, GNMT, SLC39A14, MTG2, NR3C2, GASK1A, GHR, CMC2, DTX1, FYN, STX11, OBSL1, MACO1, PLSCR1, SFXN5, DHFR, LRRK2, ACADL, KCNJ3, GK, ESR1, CD160, PMPCA, EPB41L4B, SEC31B, MTFR1L, MT1E, DGKE, PAMR1, AKR1C4, NRG1, HGFAC, PSMB10, SLC16A10, TAB2, NAP1L5, C11orf24, FPR1, TUSC1, AKAP3, SDS, GPM6A, PINK1, PIK3R1, PHLPP1, PRKAG2, PPP2R1B, COLEC11, PNPLA4, NDST3, PIK3R4, NUP98, SLC31A2, PEX14, PPA2, SFXN1, PSAT1, GBA3, IL6ST, ACSM2A, RUNDC3B, LRRCC1, S1PR1, MAGI1, DSEL, F11R, NKAPD1, MEGF10, FOXO1, SHF, HMOX1, FREM2, PLPP3, CNBP, PRDM12, TSKU, PFKFB3, FCN2, TLE4, PSMA5, SLC6A12, UBALD1, PDE4DIP, SYTL4, FARP2, PCBP2, ARMH1, TPRG1, RFX2, GNA14, PGRMC2, FBXO21, CD163, CAV2, NCAM1, GADD45A, PLK3, ASCL1, PLPBP, RETREG1, SH3BGRL2, KCNJ8, C9orf78, ERAP1, CLIC6, BKGD, A1CF, MAPK8, ADORA3, SOX6, CALML3, PTPRD, PGM2, DOK6, MRPL57, ABCA6, FMO4, SLC25A37, PDE7B, CD300A, SEC14L3, PRSS53, SLC5A12, SERPINA6, PROC, MPDZ, ACAD10, ATXN7L1, CYP2C9, MFSD2A, PPBP, CTBS, CFP, RBMS3, FAHD2A, CFHR4, PEX3, ECM1, ST6GAL2, FNDC5, SERPINA7, TGM2, ESPN, APLP2, TXNL4B, RAB37, ECHDC2, KRT16, IL20RB, TLR4, ARMH4, KCNJ10, MBNL2, LRG1, SHMT1, ANKRD46, TCN1, VWA8, PAIP2B, STAB2, LCT, AMIGO2, MT4, CDH19, GCH1, ZFYVE21, PWWP3B, GSPT2, PER2, SEC24D, CLDN2, IL13RA1, NPC1L1, PID1, SYNE1, PER3, IFITM1, THNSL2, IYD, SLC41A2, CFHR3, CAAP1, CXXC4, SLC7A8, TAPT1, HADH, YPEL2, MCCC1, OGDHL, ALDOB, MT1M, ZSWIM6, ATOSA, NUDT12, BMP10, ADH1C, ANKRD37, CTPS1, SLCO1B3, THNSL1, KDM8, CNGA1, JUN, PNPLA7, PLAAT4, BHLHE40, TAT, CCNH, PIGV, NR4A2, VNN1, LAP3, CLU, ARSJ, BAAT, ADK, FBXL14, LIFR, NR1H4, PUS10, ALDH8A1, ADIRF, GABRB3, THYN1, PPP1R1A, CAMK4, APOA1, MYCT1, CD4, PHLDB2, LMF1, OTC, CNDP1, EHHADH, FCGR2B, FGFR1, KCNN2, ALDH9A1, ENHO, CHRD, RND3, CTSF, ADIPOR2, GYS2, BST2, ZIC1, CYP3A4, LMAN1, XBP1, CPEB2, C11orf58, PON1, ALDH2, EVI2B, DUSP10, ETV1, FMC1, MOGAT2, B3GAT1, ACAA2, PRODH2, BMPER, ABCD3, CDC5L, C8orf82, LONRF1, PPM1B, SUCLG2, IL1RAP, NIPAL1, ANKRD13C, CEBPD, DNALI1, TST, HINT2, MXRA5, RHOB, LIAT1, NFATC1, TTPAL, MAOB, NF2, SIGIRR, CYP4A11, STARD5, EEIG1, TBX15, DNASE1L3, ACKR5, IGF1, CA2, ITCH, CYP2J2, TCIM, HPR, PRKACB, ALDH4A1, PPP1R15A, PLIN4, CTSO, DLL1, CYP2A7, KCNMA1, CHD2, CPNE6, GMPR, CCDC196, RBL2, ZNHIT2, PTH1R, EI24, ABRACL, GPR88, SARDH, SLC2A4RG, MBL2, CCL4, BCO2, GNG2, CYP4X1, CFTR, ABCA8, METRN, SLC9B2, ADCY10, ANKRD35, ADGRA3, RCL1, SDHB, ACADSB, DNMT3L, HNF4A, AOC1, SLC35A2, RPA3, PPP1R1C, ERCC5, CYP2A13, HMGCS2, RIPOR3, SLC22A7, FAM221A, NKX3-1, EFHD2, NLGN4X, ETS2, NTHL1, SPART, SLC35D1, CYB5D2, RORA, OAF, SLC5A3, CLEC1B, SLC25A42, TSPAN7, MASP2, FXYD1, HAPSTR1, NFIA, ZFP1, PKD2, SIK2, TUBE1, GADD45G, ASPDH, GPT, HDIP1, ANKRD55, TGFBR3, CYP2C19, JUNB, RIDA, HP, MTHFD2L, DIPK2A, SAMD4A, MCCC2, EPHA2, ARHGAP42, MOCS2, OXER1, TTC36, KCND3, CYP3A43, SLC13A5, CMBL, DMAC1, MYOM2, FYB2, PRELP, EPHX2, GJB2, MAP2K1, AMACR, CYP4F3, SERPING1, C14orf180, CIDEB, RAB14, AKTIP, TMEM192, UGP2, HPX, SLC30A1, TCF21, DPF3, MTHFD1, RET, ZFP36, TLR3, QDPR, ASS1, PTS, XYLB, ADH6, CES3, CFI, CLCNKB, NPY1R, SPTBN2, SMAD7, WDR72, SLC3A1, SLC25A47, SEMA6D, TERB2, CENPC, DUSP6, MCC, ITGA9, SLC39A8, C1R, PTN, NAT2, ERRFI1, SYTL5, FAAH2, ZEB2, SLCO2B1, SRD5A1, C1QTNF1, BCKDHB, ABCG2, GPR183, UPB1, AFM, DUSP1, CD1D, PZP, NDFIP2, CDC37L1, SETD3, SYT9, ADAMTS13, DHRS1, SLC7A2, IL33R, CCL23, CCDC28A, CARNMT1, ACY3, TK2, KLF7, CAMTA1, DBH, HS2ST1, CYP7B1, CYP2E1, ZGPAT, FAM229B, DOK5, C1S, ACTR3C, MTUS2, DHRS12, FAM110C, SLC25A22, CYP8B1, MAP3K2, PCSK6, GLYAT, JDP2, RAB40B, ALB, PLAAT3, ZNF511, SPAG16, APOL2, CCDC68, GHITM, SLC38A4, CAMK2B, NFIL3, SCP2, SFRP1, GBP1, JUND, CCBE1, LDHD, ANGPTL4, IL2RB, LUZP2, UROC1, BMX, HAS2, VIPR1, GFOD2, FAXDC2, ANTXR2, KYNU, FANCC, UBE2QL1, MS4A7, MPPED1, CLN5, AGTR1, CTTN, TENT5C, RAB26, IFT46, ANG, SRPX, NAT1, BBOX1, MRO, APOF, ZCWPW1, UGT3A1, SOCS2, NHERF2, RNF128, HHIP, HAGH, TSPAN9, PPFIBP1, AXL, SEPTIN4, BMP5, ETNK2, TLCD4, C1orf162, PTMS, IFT57, UPP2, PELI2, NAMPT, C9, AOPEP, DERA, ADM, MPC1, FTCD, TNN, CYB5D1, SNTG1, BCKDHA, CLPB, CYB5A, MME, PTP4A1, PIM3, COL18A1, MFAP3L, UGGT2, SIRPA, SDHA, SLC6A13, C9orf72, PAPOLA, MRPL32, KHK, BASP1, ABCA10, GREM2, ITIH4, CWH43, APOC3, CNTLN, MYOZ1, RAMP3, TNFRSF11B, HOOK1, PLG, FUOM, CPED1, SERPINA3, SLC39A5, ST6GALNAC6, FOS, ADGRG7, GRAMD1C, DDX60L, PALM2AKAP2, DNAJC12, PGCKA1, HOMER2, SLCO4C1, DMD, SIRT3, COL6A6, ANXA3, CFAP251, NAXD, SLC22A1, PDGFRA, CLTRN, SERPINF2, BAALC, SLC1A1, DLC1, GPR146, SMOC1, ARK2C, FDX1, KAZN, SERPINA1, CDC14B, ADH1B, SLC4A4, TPK1, SIGLEC11, RAPGEF4, WWOX, TENM1, ABCB1, ZBTB10, GGCX, IVD, DUSP2, HMGN3, LY6E, SUOX, CTH, SKAP1, RIGI, HAAO, GNAO1, APOL6, SFRP5, CLYBL, ACOT13, GMNC, DNAJC22, SPIDR, C1RL, CFAP68, BTBD16, ZDHHC2, ACSL5, PARP8, PPARGC1A, DCXR, ZNF226, ALDH6A1, SMIM30, FRMD4B, ECRG4, MUC5AC, CBS, ZNF680, CFH, NFKBIZ, CBR4, MLF2, PCK1, IRF8, DBT, ABAT, NOL4, RIMBP2, CES2, SMPD1, PANK1, KAT2B, PTPRB

Column: pone.0349647.s006.docx-0-Gene_name
Genes (10): CDK1, MCM3, TTK, PCNA, CCNB1, CDKN2C, SFN, CDC25C, BUB1, CDKN2A

Column: pone.0349647.s006.docx-0-Gene_name_1
Genes (11): GPC3, VWF, CCL2, CTNNB1, LEF1, ADAMTS13, SPP1, FOXO1, ITGB1, CCL5, THBS4
